Paper: PMC9259043
Gene lists read by software from the paper's tables and supplementary files (Rummagene). Names were converted to human gene symbols, whatever the organism studied; row order is not kept.

Column: sla-276-e120-s002.xlsx-S3-Gene; sla-276-e120-s002.xlsx-S4-Baseline_ctDNA; sla-276-e120-s002.xlsx-S4-Follow_up_ctDNA
Caption: SUPPLEMENTARY MATERIAL
Genes (8): APC, ARID1A, CDKN2A, KRAS, PIK3CA, SMAD4, SMARCA4, TP53

Column: sla-276-e120-s002.xlsx-S4-Post-treatment_ctDNA
Caption: SUPPLEMENTARY MATERIAL
Genes (7): APC, ARID1A, KRAS, PIK3CA, SMAD4, SMARCA4, TP53
